Source: Rummagene, which extracts columns of genes from supplementary tables. Genes are given as human symbols even where the study used another organism, and not in the table's order.

Genes (5): ABCA4, BEST1, PRPH2, RPGR, USH2A
Column: main.nxml-Table_2-Gene; main.nxml-Table_9-Gene

Genes (17): ABCA4, BBS1, CERKL, CNGA3, CNGB3, CYP4V2, EFEMP1, MFSD8, NR2E3, PROM1, PRPF31, PRPH2, RHO, RP1, RPGR, TIMP3, USH2A
Column: main.nxml-Table_8-Gene

Genes (6): ABHD12, ADAMTS18, ADGRV1, AGBL5, AHI1, AIPL1
Column: mmc1.pdf-40-ABHD12

Genes (6): AIPL1, ALMS1, AMACR, ARHGEF18, ATF6, BBS1
Column: mmc1.pdf-41-AIPL1

Genes (8): ARL6, BBS1, BBS10, BBS12, BBS2, BBS5, BEST1, TTC8
Column: mmc1.pdf-43-BBS1

Genes (6): COL11A1, COL18A1, COL2A1, COL4A1, CRB1, VPS13B
Column: mmc1.pdf-64-VPS13B

Genes (5): C1QTNF5, CTNNA1, CWC27, CYP1B1, CYP4V2
Column: mmc1.pdf-68-CTNNA1

Genes (9): EYS, FAM161A, FLVCR1, FOXC1, FOXE3, FRMD7, FZD4, GNAT2, GPR179
Column: mmc1.pdf-73-EYS

Genes (5): GPR179, GRK1, GRM6, GUCA1A, GUCY2D
Column: mmc1.pdf-74-GPR179

Genes (5): GUCY2D, HGSNAT, IFT140, IMPDH1, PRPF3
Column: mmc1.pdf-76-GUCY2D

Genes (6): KCNV2, KIF11, KLHL7, LAMA1, LCA5, SPATA7
Column: mmc1.pdf-79-KCNV2

Genes (5): GPR143, NRL, NYX, OAT, TYR
Column: mmc1.pdf-87-NRL

Genes (7): PDE6C, PDE6G, PEX1, PHYH, PNPLA6, POC1B, PROM1
Column: mmc1.pdf-95-PDE6C

Genes (6): PRPH2, RAB28, RAX2, RBP3, RBP4, RDH12
Column: mmc1.pdf-103-PRPH2

Genes (8): ATXN7, RS1, SAG, SDCCAG8, SLC24A1, SLC24A5, SLC25A46, SLC38A8
Column: mmc1.pdf-123-RS1

Genes (5): SLC38A8, SNRNP200, SRD5A3, SSBP1, TIMP3
Column: mmc1.pdf-124-SLC38A8

Genes (6): TIMP3, TOPORS, TRNT1, TRPM1, TSPAN12, TTLL5
Column: mmc1.pdf-125-TIMP3

Paper: PMC11932969
